Paper: PMC8531643
Source: Rummagene, which extracts columns of genes from supplementary tables. Genes are given as human symbols even where the study used another organism, and not in the table's order.

Column: fonc-11-676562.nxml--Target_molecule
Caption: reprogramming of cellular metabolism is of high relevance in the hallmarks of cancer (67). **Table 1**  Drugs used to target tumor metabolismGLUT1GLUT2Hexokinase IIPKM2SIRT3ASCT2/SLC1A5LDH-A, aspartate aminotransferaseLDH-AFatty acid synthase
Genes (5): LDHA PKM SIRT3 SLC2A1 SLC2A2
